Paper: PMC9891201 (part 1 of 3)
Source: Rummagene, which extracts columns of genes from supplementary tables. Genes are given as human symbols even where the study used another organism, and not in the table's order.

Column: 41586_2022_5668_MOESM12_ESM.xlsx-ED_Fig_2g-Unnamed_2
Genes (10): YBX1, OAT, RPS12, SRSF2, EEF2, ACTB, MYC, TPT1, TUBA1B, DDX3X

Column: 41586_2022_5668_MOESM17_ESM.xlsx-ED_Fig_7b-f-Unnamed_1
Genes (5): SAMD9, OAS3, CXCL12, IFI27, PARP9

Column: 41586_2022_5668_MOESM15_ESM.xlsx-ED_Fig_5i-Unnamed_1
Genes (2393): C1GALT1C1, DBF4, SLC25A13, FASN, GRSF1, MYBL2, TOMM22, PDHA1, PQBP1, YTHDC2, TOP3A, RNH1, NDUFB4, ZNF146, CDKN2A, HMBS, M6PR, XPO5, THAP7, MRPS18A, HELZ, LARP4, POLR2G, SS18, AIP, SNAPC1, PCNP, IER2, TRIP6, POLQ, AP2M1, RAB1B, DNMT1, TYMS, SNW1, HYCC1, ATP6V0A1, CD63, ATP6V1A, TMEM11, ALAS1, ID4, SAT1, POLD2, GINS1, ZNF317, IMP3, HDDC3, MRPL14, SLC31A1, SMUG1, MCM5, RFC3, MFAP1, DCTN2, POLR2A, HADH, PDCD6, ZCCHC9, PDIA4, ALG5, SLBP, HSD17B4, MANBAL, MRI1, TOR3A, EEF1E1, GTPBP1, SF1, CFL2, EIF3K, SNRPA1, IDH3G, B2M, RFX5, HES1, CPSF2, KIF20B, MRPL18, ERGIC2, MRPL34, G6PC3, TMEM177, SDC4, RPL27, MPI, ANGEL1, HSPA5, PCM1, CAPNS1, PNRC2, SLC12A2, COQ3, MTMR2, CAPZA2, MRPL15, DDX49, ANKFY1, PFDN4, ALKBH2, VPS25, TPP1, SLIT2, POLDIP3, TBPL1, GTF2H2C, MRPL49, COMMD4, MINPP1, PSMD13, NDUFA8, MAGI3, ISOC2, UTP20, TROAP, NCAPD3, RPL27A, STRAP, DDB1, CYB5R3, ACIN1, EXOSC1, TMEM109, RPL4, DNAJC7, USP38, PRR13, XPNPEP3, SNAPC3, PDHX, RBM28, TSFM, LYSMD3, ZWILCH, AMOT, UNG, PTOV1, RUVBL1, RBX1, RBBP7, EEF2, CLNS1A, ADI1, CENPF, PRMT2IP, MKKS, TMEM14A, LSM12, TAF9B, SOAT1, COX6B1, MIER3, ZWINT, ATG4C, TNFRSF10B, DHX38, MNAT1, PDCD7, ACAD11, APTX, TM9SF2, RPP30, COPE, EMD, NDUFA5, SUPT7L, EIF2S3, PHPT1, CYBA, IER5, CFDP1, PDIA6, NUDT16L1, SSR1, CENPM, ZNF410, CSPP1, METTL5, HSBP1, IER3IP1, PRPF3, AP1G1, TBL3, POLR2J, TMED9, PFDN5, ANLN, MED21, MRPL20, TUBGCP6, CNFN, BUD31, STT3A, NPC2, RPS6KB1, UBTF, CABYR, ATF5, COX7A2L, ID1, GTF2H1, SEC23B, CEP290, NSMCE1, RPL37, ADRM1, THAP6, TMEM160, TMEM33, UQCC4, YWHAZ, COMMD6, TXN, IGBP1, SCFD1, PCK2, LSM5, CCAR1, SPCS2, BCL2L13, SEC23IP, PICALM, KIF11, MPHOSPH6, HELLS, GOLGB1, TIMM22, RSU1, TTC38, TIMM13, GNAI1, ASNS, YWHAQ, ILF3, BIRC5, GEMIN4, CKAP5, RIMOC1, CENPN, MRPL42, MRPL3, ACAA1, BCCIP, CCDC28A, ACTB, FEM1A, ITGAE, LETMD1, SERPINH1, KCTD3, ZCCHC8, OTUB1, PSMG3, TARS2, CBR1, LASP1, RNASEH1, RPL19, NDUFB11, EIF3D, CREB5, MRPL48, PAWR, PPP1R15A, DOCK1, IKZF5, CIB1, UBA1, ABHD10, SPC24, PACSIN2, SSR4, SF3A1, RBMX, SART3, PPP1R2, INO80E, NRBP1, CDCA7, INTS6, RMND5A, LMBR1, ACTG1, DGAT1, DYNC1LI2, FIGNL1, PSMB4, NME7, OAT, HOXB6, ZNF24, NDUFB3, PSMA7, GTF2A2, KIAA1191, EIF5, C21orf91, IRS4, SQLE, C8orf76, CHTF18, FGFR1OP2, MAP1S, CACNA2D3, SFXN2, TSEN2, PSMA4, TIMM17A, NDUFV2, AGGF1, SMC4, SART1, ASF1A, FOXC1, USP15, CUX1, GNG5, CBR4, TSLIG3B, TULP3, PPID, SNX5, PSENEN, NHP2, RECQL, DEPDC1B, ARMC1, MID1IP1, UBFD1, C12orf43, THUMPD1, SUMF2, RINT1, PAK1IP1, USP1, MRPL40, RDX, SURF6, UBA2, MTHFD1, DKC1, MTR, SLC7A6OS, ECH1, SUPT6H, DDX47, ADH5, TWF1, ORMDL3, THOC2, HUS1, MYL6, NDUFS4, BLOC1S1, NDUFA12, RPAIN, SAFB2, HEXA, PRKAA1, RPL11, NSDHL, MAGOHB, MIS12, FLNA, UCKL1, PHAX, APEX1, TM7SF2, MRPL2, RAB8A, GLOD4, GDI2, DTL, POLR3A, NDUFV3, METTL1, ETFB, NGRN, PRCP, UCHL3, GLO1, MTX3, INTS2, TAF8, HELQ, COPS8, TRUB2, FAM32A, VDAC1, DAZAP2, TMX1, DDX20, NKAP, IBTK, GYS1, SKAP2, DPH5, MRPS35, RANBP3, TTC8, PHIP, ANP32B, TUBB6, DHODH, P4HB, NPAT, BUB3, GTF2F2, MRPL11, GTF2B, BTG1, YAF2, TIMP1, MRPL50, HCFC1, GMNN, SNRPA, CDK2, DDTL, CTNND1, RPL30, SEH1L, LONP1, CD164, PDLIM7, MCM8, CANX, UBE2G2, MBNL1, GHITM, FOXRED2, PPP1CA, LENG8, JUN, LEMD3, RADIL, PLEKHA7, PRDX2, KNTC1, POM121, POLE3, PSMB6, EEF1A1, EARS2, SOX4, IPO7, MRPS24, CPNE8, NISCH, RPS12, SCOC, NGDN, ABI2, RPL36AL, PDCD11, BARD1, RRAGA, CBX6, DIABLO, DYNLT1, ZC3H15, TMEM43, CALR, HEY1, PRDX3, NUP188, MKLN1, NDUFB1, TUBGCP2, NOL7, TOP2A, QNG1, BECN1, PRC1, PSPH, ANAPC11, RPA1, MED16, RPL18, RCL1, TPD52L2, CCDC43, GOSR2, CCT5, GINS4, ERAL1, PRMT3, KPNA2, PRPF18, TFCP2, DDX5, LDHA, SF3B4, ELAC2, USO1, CEP57, PUSL1, AIF1L, YDJC, NUP160, NOP16, AP1S1, ZNF326, CTH, GPR107, EPS15L1, N4BP2L2, MRPL51, ACAD8, SCCPDH, NANS, HGS, INTS8, VAT1, RPS7, CLTC, RNF25, HERC4, P4HA1, OGFOD1, MAPK8IP2, RABAC1, DNAJC2, NDUFA6, THOC3, KLF9, PRMT2, USP10, FSTL1, TRAF2, GOT2, HOXB9, KPNA3, RPL35, UCHL1, VRK1, PSMC5, HEATR1, EIF4B, TRIAP1, NOP2, ZMAT5, MAZ, CCDC34, PPP4R2, ARF5, RPL23A, XPO7, CDCA5, RBM23, PIGT, NUMA1, NUP50, TLE4, TATDN1, AFG2A, RPL35A, USP5, CLGN, GTPBP3, CASP2, MCM7, SUPT4H1, PHF6, TRAPPC6B, GPS1, FBXO22, SLC30A9, LAS1L, PPA2, ALKBH5, ACTR10, COIL, SMS, CDC26, FASTKD2, SSBP1, ALG13, HOXC9, APRT, SLC25A3, RALGPS2, ESD, DNAJC25-GNG10, POLA1, CAPZA1, PUS1, NSF, RNF4, DIDO1, GSTP1, NDUFA1, WDR73, SCPEP1, UBE3B, ABCE1, PHF5A, ELOVL5, HMGN4, PMAIP1, RPA3, CDCA7L, SYAP1, POLR3F, COX4I1, NUDCD3, TDG, GPI, SMC1A, SIVA1, KLHL9, RABEPK, KIFAP3, PIN1, TIMM44, HMG20A, TFG, MRPL16, PWP1, NUP62CL, COX15, RANBP2, SEC61G, IMMT, SLC29A1, SEC31A, NUFIP1, BEX2, TMEM97, CALCOCO2, NUDT11, NFAT5, FUS, SYP, UBR1, TBCE, SMARCA1, DZIP3, HNRNPR, VPS28, RCN2, MAT2A, BAG2, FBXL3, CHEK1, GOT1, RBM3, P2RY1, MLEC, RAB9A, PRPF8, DDX3X, CCND2, ALDH1B1, INTS12, TFAM, SOD1, IGF2BP1, GTF2F1, BCAS3, PSMD10, GINS2, VMA21, PDHB, NOAZFP, CD99, NUDT15, MRPS34, ESPL1, ZFR, ATP6V1G1, FBL, SIN3A, HSF2, MYH10, HEATR6, PUF60, AP3B1, PSMB10, HSDL2, GOSR1, ZFX, DAGLB, CCNC, MYO6, DUS3L, ATP6V1D, RBM26, KIF2A, SAP30, COQ9, LAMP2, RNF10, VPS41, OGFR, AKAP9, PDIA3, PSME2, ZBTB11, HNRNPA1L2, SLC11A2, AKIRIN2, PPM1B, SYNCRIP, DPAGT1, MTAP, NME4, BCS1L, PREB, ATF4, PDAP1, MCTS1, INCENP, NUSAP1, MRPL28, LSM7, BBS4, SRI, EML3, RCN1, UBE3A, RPN1, CNOT7, ANP32E, PICK1, GAPDH, RABGEF1, RBM34, AIFM1, SP2, ARHGDIA, SLC39A4, BCAP31, POLR1C, CCDC88A, ALCAM, ASCC3, MYBBP1A, MRPL27, SMNDC1, OAZ1, GOLM1, CYB5B, SLC7A6, CRYZL1, DYNC1I2, DHFR, CKMT1B, UBE2Z, PGM3, BEX4, TM9SF4, BLVRB, NCAPD2, TAX1BP3, CHORDC1, MCRS1, DLGAP5, NCOA4, AAMP, CAND1, POLR2E, UBA6, HEATR5A, EIF6, NEK2, FYRD1, VTA1, OTUD6B, BFAR, WDR11, SON, GTPBP4, ASXL1, TMSB10, SDCBP, TRAM1, EHHADH, CHD4, CLCN3, RIOK1, RPL10, ZNF121, LMNB1, MRPL9, UBL5, COX7A2, STAU2, ADAT2, TUBA1B, INTS3, CCNI, BCLAF1, TM2D3, WDR74, PPM1G, PIGP, MCAM, DBN1, MRPS9, HMGB3, XYLB, POP4, COPS5, MRPS33, ZNF280C, RRP12, DHX34, ENOX2, MMS19, ZFAND5, CMAS, NME3, MCM3, RBMX2, PMPCA, PIBF1, IVD, GMPR2, TRMU, POR, LIN52, PEPD, XRCC2, NUFIP2, KPNA5, REEP5, TMEM126A, EXOSC5, CNOT1, GCDH, ESCO1, HNRNPAB, PISD, DEK, CHEK2, CCDC134, CDCA3, LMAN1, NFYA, C1D, ETNK1, THUMPD3, TP53, TFB2M, POLA2, INTS7, APLP2, ITPA, ARF4, GEMIN7, RBM39, SSNA1, KLHDC3, TOP1, SUCLG1, MT2A, CETN2, TMEM161A, SAFB, HDLBP, RPS6, UXT, RPL26, DHX40, LMBRD1, ZBTB10, SDHA, DCXR, RAD51, ABT1, THADA, GTF2H5, PCMT1, CLIC1, WNK1, PTPN13, CCDC124, PPP2CA, BRCA1, RNGTT, TUFM, MAPRE2, GTPBP10, MED11, ATPAF2, TSPYL2, LITAF, DBI, KIDINS220, G6PD, ZC3HC1, RBBP6, POLR2L, SAP18, CSNK2A1, SRP72, ARLN, AASS, KRR1, RPL13, MRPS12, EDF1, LY6E, HSD17B12, PRKDC, PARP2, EIF3F, C8orf33, EIF3M, RPP40, SLC35A5, ECHDC1, FBXO9, LDHB, HDAC2, ISYNA1, CHCHD10, ATP6V1H, GPX8, TMEM106C, GRWD1, PPIL4, PRIM1, COMT, CBS, CHMP2B, POLR2H, FKBP1A, ZW10, ENY2, CASP7, PHKG2, CHCHD1, C18orf21, CTR9, OSBPL8, CLP1, VEZT, ZCCHC10, CCNG1, CALM1, PRDX1, GOLT1B, CMPK1, NOPCHAP1, GINS3, RPS27A, GSPT1, KCTD12, BLVRA, MTDH, C9orf78, NUB1, KATNA1, SMC2, TCEAL8, DBR1, TIMM50, DDX23, MPV17, PIGA, MGAT2, BBS10, NCBP1, SLMAP, UNK, MRPS2, PIP5K1A, TEX264, FAIM, ZNF761, GDE1, CTSH, XPC, ABHD14B, NT5DC1, AARS2, PSMA3, PSMD8, LARP7, TIMM23, TSPAN3, RAF1, FAF2, NOL6, PMPCB, MAPK1, SPTAN1, GSTK1, S100A10, POP7, NDRG1, KITLG, TMX2, MRPS23, DYNLT3, TRMT1, THOC1, KRIT1, PPHLN1, NOSIP, ZSWIM6, SPAG7, MAX, MAD2L1, DONSON, ID2, SAAL1, MAGEF1, HNRNPU, GPX4, DCTN5, HNRNPF, ALKBH8, CEBPZ, ARIH1, PPIL1, PRPF6, LSG1, COG8, HSPA14, TOM1L1, ELMOD2, ACLY, EIF3G, ASF1B, NMD3, RHPN2, AGK, CDC27, ACAT1, C19orf25, CSTF2T, COPS6, WTAP, TMEM165, EIF1B, MOSPD1, BAIAP2L1, MSH3, OS9, AGL, UBE2T, PTCD3, MASTL, CSTB, RBM10, RNASEH2B, PIN4, PPM1F, RWDD1, HMGB2, STX5, CCDC138, DRG2, CDK5, PRNP, SGSH, TPMT, ADISSP, GNS, MAP7D3, CD151, PRPS1, TRMT5, ANKRD42, IRF3, WDR82, SCO1, TALDO1, UBL7, CUL4B, MED29, GK, ALG1, OAZ2, ACTR2, LGR4, SLC38A2, SYPL1, SFT2D1, SMARCA5, TRO, CKAP2, CCNDBP1, RWDD3, ATP6AP1, SLTM, C1QBP, HSPA8, HNRNPM, VCL, LTA4H, BMS1, EMG1, RPL34, ITCH, CA8, TGS1, CRNKL1, RPLP2, STAU1, HSPH1, NAF1, PERP, NCBP2, MAGED1, CUL5, MCM10, VPS35, COPS4, ABCC5, GCH1, BAG3, FABP5, SNX2, MORN2, FKBP10, RANBP6, AFMID, MRPL13, HMGXB4, BAZ1B, BCORL1, ANAPC5, GSTO1, CCT8, SAR1A, TRAFD1, MAGT1, WDR41, DHRS7, WBP11, SRP19, NEFL, ZNF503, TRAPPC2L, SF3B3, RANGAP1, OGDH, LIG1, ARCN1, LLPH, PSAP, PCBP2, XBP1, EIF2S2, DYNLRB1, GNAL, CREBZF, SF3B5, ZC3H18, TYW2, CD59, SAMHD1, MGAT4B, HM13, UHRF1, POMP, SNRPB, CCDC59, ALG3, SLC25A6, DLAT, ID3, NOC3L, SPOP, CSTF3, SLC6A15, OSGEP, ACTR8, ACAD9, HSPBP1, SPTY2D1, PPM1L, SLC25A19, DLC1, FAR1, FASTKD4, TNPO2, TOPORS, PTBP2, EXOSC8, GLA, DDRGK1, AP2S1, MRPS7, RAB11A, RRM2, ATP6AP2, ATAD5, PUM1, NIP7, CDK5RAP3, PLRG1, MIB1, ZSWIM1, DGCR2, GTPBP8, RLIG1, ATG3, GPBP1, DHRS4, MOCS2, IPO9, DHRS7B, FANCD2, IQGAP1, MED6, ANKRD46, TMEM14C, FEM1B, TP53BP1, ERGIC3, PSMD12, MAPK14, NPM3, QRSL1, MED4, IMPA1, NUDT5, CHCHD4, CCDC22, TM2D2, RBM42, PSMG1, RPL7A, NAT10, COPZ1, NIPA2, PLAT, RNASEH2A, PIAS1, GTF3C1, DNAJC10, PSMB1, TMPO, PSME1, RFC5, PRKCSH, RPN2, TFRC, TAF1B, IREB2, PTTG1IP, SMOC1, LRPPRC, HSPA4, KLHL7, TLE3, SPA17, YWHAB, AMD1, EED, MED28, CCNE2, SRPK1, MYL12B, MYH9, LAPTM4A, C2orf76, RBM41, HPRT1, ARPC3, CETN3, TKT, IFT57, UBE3C, POLR2F, GRN, NDUFV1, UBAP2, MAN1A1, POLH, MRPS28, DYNC1H1, CALM3, S100A13, ORMDL2, DDX56, GCC2, PDCL3, PTGES3, TAX1BP1, MKNK1, TMEM98, CD81, DNAJC17, MRPS31, PRRC1, CTDSPL2, YWHAE, IPO5, GBF1, LEPROTL1, UQCRC2, UBE2V2, ANGEL2, DENR, UBE2C, PSMD11, APOO, YEATS4, AURKAIP1, SMAD5, CTBP2, PSMC6, CDK4, PAK2, RPS27L, UBE2L3, TMEM70, NAP1L4, MAP9, NASP, TAF11, LGMN, PPP1R7, FDFT1, COX17, DCP1A, NDUFB7, COG4, NUP37, COX11, BCAT2, PAICS, ANXA5, G2E3, TOR1AIP1, C5orf15, AIG1, CCT2, DNAJA1, HEXIM1, VCP, ABCF3, HMGB1, YLPM1, GPC3, ZDHHC17, PHB2, ZDHHC4, CRY1, SERTAD1, HNRNPH3, MORC3, PITPNB, DDX21, TGOLN2, KRI1, RPL12, RPL21, RDH11, ZCRB1, YTHDF3, GMFB, FAM91A1, IFRD1, MMACHC, PHB1, TCERG1, SEPHS2, INSIG1, SLC33A2, NAP1L1, APOOL, RPRD1B, EXOC6, SETX, PRPF19, ELOF1, STC2, NDUFS1, MAGED2, PRMT1, RPS5, PAPSS1, ERH, SPNS1, DYNC2LI1, LSM6, DDX17, UQCC6, COPS3, MAD2L1BP, NAT14, CCS, STIL, RPL38, MTIF2, POLR3K, WBP2, DUSP3, USP11, PRPS2, HEATR3, HOXA13, CHD2, TMEM126B, SHMT2, TIMM8B, TIMM9, PYGL, SLC35A1, RNF34, CHMP2A, CYCS, SLC25A5, HMMR, RPL26L1, ADAM9, DMKN, MDH2, DNAJB6, PGRMC1, ACP1, TSC1, DBT, RFC2, WDR18, UBE2A, URM1, DNAJA3, ZC3H13, SUGT1, CAPRIN1, DDIT3, PARN, ENSA, LYRM2, PSMC2, FUNDC2, KATNB1, SCAND1, HMOX1, LYAR, RNF40, RTN4, WDHD1, TPX2, GGCT, TBCA, PGM2, POLR2B, EIF1AD, NME1-NME2, NSL1, TAF15, TAF2, MRPL39, ZNF428, HNRNPC, HBS1L, RPL23, SCD, PRELID1, COX6C, LANCL2, TEX10, OSBPL9, ARG2, RAE1, RPAP3, LMAN2, NRSN2, SND1, MRPL1, GADD45B, CSNK1D, RPS9, ACTR1A, PTDSS1, EIF5A, C1orf52, MKS1, FYN, RNASEK, ACOX1, ROMO1, PHKB, B9D1, PFKP, RANBP1, TMSB4X, SNRPD2, DIAPH3, BLM, PPAT, PSPC1, NUP85, SLC1A5, RAN, PPP2R2A, SHQ1, DDX10, SF3B2, GNPAT, GART, UBE4A, TUBA1A, NOB1, GAR1, ERLIN2, SH3BGRL, EIF2S1, PSMD4, RAD23B, ACP2, PDCL, TMBIM6, RNF8, WDR36, MRPL36, ARGLU1, POLR3G, PSAT1, FTL, BTN2A1, C15orf40, MRPL32, HNRNPH1, OLA1, ROBO1, TRIM28, TSPYL1, LUC7L, UQCRQ, MCM3AP, SNRNP70, GLE1, DRG1, ZFAND1, RPS24, CDK5RAP1, ATP6V1C1, POLR2C, RAD54L, RPUSD4, MAK16, HMGA1, UBE2D3, VIM, ASMTL, HSD17B10, ZNF267, UNC45A, METTL2A, VPS33A, TFAP2A, MMAB, NOLC1, TSPO, GSTZ1, SMN2, SNRPE, CREB1, SLC25A12, FCF1, C12orf57, KDELR1, SFXN1, GGCX, TGDS, HPS1, ATP1B1, MLX, SIRAL1, DCTN6, GANAB, RAB24, SBNO1, SUPT5H, SNRPB2, UTP14A, CHAF1B, CCNT1, POLR2K, RTN3, SCML1, SERINC1, SCAMP2, NT5C2, TCEAL4, GADD45GIP1, TSPAN6, IDH3B, CFL1, MTHFS, CCNB1, BUB1B, LIN28B, RPL18A, USP45, RAD23A, TRA2A, PFAS, SUPV3L1, TSPYL4, KPNB1, SQSTM1, LRPAP1, HTATSF1, ATG2B, CDC6, PSMB3, PTBP1, GABPA, PPIB, TTK, NDUFS6, CSDE1, RNF167, FAU, EIF4G2, GTF2E1, SUB1, DEF8, AURKA, AURKB, PNPT1, ODF2, PNMA2, ZNF609, RFT1, RPL28, EWSR1, ZNF830, BDH2, RRP1, SMC3, NDUFS7, RB1CC1, RBBP8, FANCI, MCM4, AASDHPPT, IDH3A, AAAS, TBC1D15, TIMM10, IDI1, UTP6, AQR, HSP90B1, ALG8, SAP30BP, PPP6C, SKIC8, AZIN1, ATF1, MYL12A, SLC35B1, EIF3H, RSRC2, PAN2, IFT38, SDHD, MRPL43, NUDCD1, PLK4, EIF4A3, LTV1, FAM133B, PSMA2, LRRC40, BCAS2, CRBN, HYOU1, ACBD7, POLR1D, YWHAG, RPS4X, CENPH, MRPL33, CDC123, SRRT, MEPCE, COXFA4, PRIM2, NUCB2, TUBGCP4, PLCB4, RNF181, RPL7, LSM3, PDE12, SVIP, TSR2, TOP3B, RAD51C, MED31, METAP1, MRPL17, TBX3, PIGL, MORF4L1, CCNA2, CWF19L2, PPP3R1, POLR2J2, ACACA, EIF1, RAVER1, CCDC47, IDE, BCKDK, ACO2, NOL11, USP16, U2AF1, RPL13A, CLEC11A, ECSIT, AMMECR1, MTHFSD, HMOX2, CTNNBL1, CALU, TMEM87A, PNN, PLD3, SET, SNRPC, SMN1, ARAF, CHMP5, FSAF1, BCDIN3D, FLNB, COPB1, HSPB1, AKAP8L, ATP2A2, PSMF1, SLC39A8, VAMP7, PPA1, FOXRED1, RBM4, PPIA, ODC1, NXF1, WRAP53, HDDC2, BAIAP2, TCTN3, CCT6A, ABCD4, TET1, RLIM, ZIC2, FARSA, TUBA1C, HMGN3, PNKD, CADM1, DNM1L, MTIF3, NEK1, MARCKS, SNRPF, TK1, VPS72, HNRNPUL1, RAB1A, HNRNPL, CKS2, MTX2, MRPS18C, TIMM17B, ANKH, TPI1, PARP4, STOML2, ERCC1, DPP3, ST13, TOMM20, RAD51AP1, TRAPPC1, CSRP2, ACTR6, PPIF, PRPF4, DLD, EEF1G, IL17RB, METTL3, MLF2, PPIC, EXOSC2, C11orf58, BNIP3, RAB14, SCML2, NUP205, TIMM8A, RAB18, ZRANB2, MORF4L2, DDX50, CKMT1A, EIF3E, CHM, NDUFAF2, BSG, COMMD9, MDM2, AMZ2, ECHS1, TUBG1, ENO1, CHID1, DHPS, GTF2H3, NDUFAB1, SPCS3, NBN, ITM2B, ALDH7A1, PREPL, UQCRB, ALDH18A1, YIPF5, KGD4, TMX4, EEF1B2, PTPRG, DHX36, IFNGR1, SLC3A2, PPP2R1A, SLC25A32, CCDC86, RABL3, DDX6, GLG1, ACAT2, WDR77, C14orf119, FEN1, IPO4, PLS3, GTF3C2, EAPP, RNASEH2C, VPS29, TFPT, SNX6, MT1X, RARS2, MAPK1IP1L, AP3M1, ZNF8, SUCLA2, RIOK3, GPN1, GEMIN6, COPS7A, FANCL, ARL5B, RAB7A, LAP3, RRP15, POLR1A, SAE1, THYN1, ZNHIT6, CASP3, APIP, ACOT2, POLE2, ECD, AMBRA1, METAP2, AHCY, MMGT1, HERPUD1, ZNF195, ITGB1BP1, CHLSN, CDC40, NET1, ETFA, PPIG, LAMP1, NUP43, RFWD3, EFTUD2, PSMC3, UPF3B, RAB3D, FAM151B, MRPL52, SLC27A4, PSMD7, PNRC1, PNO1, CBX3, TXNL1, MRPL54, SCARB1, PGAM1, ZCCHC12, GSS, SDC2, SPAG5, COQ4, MRPL21, EID1, STAG2, CORO1C, TMED10, PRKAR1A, RPSA, BRMS1L, COX19, PPM1K, PNPO, RPL36A, RSBN1L, ATG4B, COASY, POLDIP2, PPP1R15B, NKRF, PDCD5, TIPIN, NUDT1, NDUFB6, TRPC4AP, SYVN1, RPL7L1, ALKBH3, VBP1, SNX17, MRPS10, AHSA1, TOMM7, FIRRM, LSM1, NEIL3, CDC5L, SUV39H2, RSL1D1, VAMP1, UFM1, ENDOG, POLB, FKBP4, CNOT3, CCNB1IP1, DHX57, TPT1, ADAMTS1, LRRC58, CTNNB1, LACTB2, PTP4A1, GGH, PSMC4, MPDU1, DHX8, DDT, PHF14, RBM25, TRUB1, SPIN4, HAT1, HSPA4L, SRP54, PUS3, UBXN7, TRMT61A, PSMC1, DNAJA2, EPS8, PDLIM5, WDR4, NDUFA3, RANGRF, MSN, UBXN1, ROCK1, PIM2, TOB1, TBL2, PSMB7, MAPRE1, SNRNP48, UCP2, GNPNAT1, COQ7, APP, DDX54, FKRP, EIF2B4, MKRN2, RNF26, CHMP1A, OXA1L, UBR7, RPL39, CKB, METTL2B, PDRG1, RPGRIP1L, IPO11, DAD1, WDR48, ZNF559, FTO, SRRM1, GSTA4, FASTKD1, SLC25A46, SLC35F1, ISCA1, IFNAR1, SLC39A3, ZEB1, ELOVL4, GNE, ABCB8, STXBP4, DCPS, SERF2, COG5, CHCHD2, CST3, AKAP12, TXNRD1, CAD, CUTA, SUV39H1, ALDOA, MRPL45, DCUN1D5, ANAPC7, MAEA, DOLPP1, ERP29, NEK9, ANXA7, FUNDC1, CPNE3, UTP3, HNRNPD, LIPA, FLII, TSHZ1, TERF1, DMTF1, JAM3, CTSA, DDX1, MEA1, ERP44, LSS, BUB1, HNRNPK, DYNLL1, TCP1, KIAA0586, SLC25A11, ZFP36L1, ACADSB, SORD, VDAC3, VRK3, ANXA2, ZNF711, PFKM, CWC15, TMEM209, NIPSNAP3A, SEC61B, UBE2S, RPL36, ATP6V1E1, SIX1, CLTA, ATG7, NUDT21, NDRG2, MRPL35, GLUD1, UTP18, TTC19, ZBED5, DDX41, PPP5C, BCL2L12, DPM1, DDX24, VDAC2, CISD1, CENPE, CPSF6, IAH1, NAPA, RNF149, POGZ, PEBP1, NHLRC2, CCNB2, ATP6V1F, NMT1, C19orf53, STEEP1, CSE1L, BRCC3, MTHFD1L, BRMS1, NOL8, U2AF2, UBE2I, FAHD1, DDX46, NONO, CSTF2, COX5A, PPP2R1B, ZKSCAN1, ALKBH4, DSTN, USP39, DUSP14, SCNM1, COCH, SLC16A1, SNRPD1, S100A11, DUT, TRAPPC4, CS, HDHD2, TNFRSF1A, MELK, UBE2N, MAN2C1, RUVBL2, TERF2IP, RRM1, PRPF39, CALD1, HIGD2A, ARMCX3, RPL3, CIAPIN1, THOC5, PRR11, IMMP1L, PCNA, YARS2, ACO1, MAPK6, TSR1, OTUD7B, SPCS1, SLC7A11, FKBP3, BANF1, LSM4, JAGN1, NDUFA10, RPS21, NUP93, CYB5A, CARHSP1, MRPS11, CISD2, CEPT1, PPP1CC, FBXO3, RNFT1, SLC25A17, NCAPG2, QTRT1, OIP5, NCAPH2, CWF19L1, L3MBTL2, SPC25, G3BP2, POLR1E, MTFR1, NACA, ARID4B, DDX19B, CA2, RPS28, HIF1A, PSMA1, TMEM14B, RPS20, TMEM18, NDUFB9, NUTF2, BAZ1A, XAB2, CTSC, MED27, RPL10A, DIS3, C3orf38, LYPLAL1, NOL10, RAD17, AKAP13, MRPL23, SLC4A1AP, PIH1D1, DDX27, ATXN10, XRN2, TAGLN2, DHTKD1, SERINC3, NDUFS8, NOC2L, ARL13B, GBE1, NLGN2, OGT, ATAD2, CDC42, CCDC77, EEF1D, INA, KHSRP, UBA52, SDF2, GNAS, OXCT1, KCTD10, NUP107, SF3A2, SDF4, BCOR, E2F3, PCBD1, RAD21, FRMD5, FTSJ1, TXN2, CYB5D2, COX7B, FIS1, ARL1, DHX15, SLC38A1, GABARAP, PUS7, GPN3, CRKL, TMEM9, MCL1, PDZD11, NUCB1, SAR1B, CBLL1, XRCC6, SSB, SPRYD4, APH1A, UBB, BZW2, CNOT2, INO80C, DTYMK, CBX5, OSTC, GNL3L, RPL31, ZFYVE16, RNF138, CHCHD3, PSMD3, DDIT4, HNRNPUL2, UQCRH, HUWE1, LIN7C, IFT56, NDUFA7, CCNK, AEN, RPS2, MTCH2, KPNA4, USP53, TMEM41B, NOL12, NECAP2, COPS2, GNL3, B3GAT3, NPEPPS, TM2D1, SGTA, SLC39A9, NHERF1, ADSL, ATIC, NPM1, DDX52, EIF4G1, SMURF2, RIMS2, NDUFB10, SLC37A4, SMCR8, RPL14, SOD2, TNPO3, TST, ADK, UBC, POP5, ATRX, RNF141, TOMM34, COQ5, CHRNA5, ZNHIT3, BLOC1S2, SDR39U1, NUP88, CCNF, CLEC16A, YTHDC1, TMEM179B, CPSF3, PGK1, AP2B1, MTPN, DCTPP1, PFN1, NR2F2, GRHPR, TMEM208, NDUFB2, TSSC4, BYSL, CAMLG, CCDC90B, EIF1AX, GJA1, PSIP1, HSP90AB1, IFT20, GABARAPL2, SBDS, LEO1, LAPTM4B, ARV1, CIRBP, RRS1, SUPT16H, ILF2, PRMT5, ZDHHC6, TUBE1, AKR1B1, CLIC4, WSB1, PITRM1, TPP2, CBX1, UBE2B, BET1, EXOSC9, RPL37A, YME1L1, ARL16, PABIR2, FTSJ3, HMGN1, TUT1, NARF, PCF11, ERCC6L, PRDX4, GPKOW, EIF4E, CNBP, SEC61A1, PRPF31, STIP1, ARFGAP2
